Gene lists read by software from the paper's tables and supplementary files (Rummagene). Names were converted to human gene symbols, whatever the organism studied; row order is not kept.

Genes (8): PLXNB1, TRIM16, SSBP2, ETS2, AUTS2, LST1, TM7SF3, MAP7
Column: 12967_2022_3868_MOESM2_ESM.xlsx-geneCoef-Gene
Caption: analysis for cluster A and cluster B, cluster C and cluster D, and identified 1**2**  Additional file 2: Table S1. Genes and coefficients of risk score model

Paper: PMC9824960
